Paper: PMC9126407
Source: Rummagene, which extracts columns of genes from supplementary tables. Genes are given as human symbols even where the study used another organism, and not in the table's order.

Column: pone.0268815.s002.xlsx-TableS1-Protein; pone.0268815.s002.xlsx-TableS2-protein
Caption: all biomarkers including their distribution and genetic regions is given in S1 Table in **S2 File**  (XLSX)  Click here for additional data file
Genes (51): CCL24, TIMP4, TNFSF13B, SELP, CD93, RARRES2, GRN, CTSD, LTBR, EGFR, CXCL16, TNFRSF11B, KLK6, AXL, EPHB4, CPA1, AZU1, SCGB3A2, CTSZ, CCL16, CD163, PON3, GP6, HSPG2, CCL15, TFPI, TNFRSF10C, CPB1, TNFRSF14, SELE, PGLYRP1, SPP1, PI3, MPO, PCSK9, CSTB, FAS, CDH5, CHI3L1, PRTN3, RETN, CHIT1, TFF3, ITGB2, CNTN1, SPON1, FABP4, MB, MEPE, ALCAM, COL1A1

Column: pone.0268815.s002.xlsx-TableS1-Gene; pone.0268815.s002.xlsx-TableS1-ENSG; pone.0268815.s002.xlsx-TableS2-gene
Caption: all biomarkers including their distribution and genetic regions is given in S1 Table in **S2 File**  (XLSX)  Click here for additional data file
Genes (92): MMP2, F11R, SIRPA, IL33R, TREML2, FABP4, CCL15, KLK6, CPB1, MMP3, CNTN1, RARRES2, IL6R, CHIT1, AXL, GRN, MB, PECAM1, IGFBP2, ALCAM, CCL16, SPON1, PRTN3, NPPB, COL1A1, TNFRSF10C, ITGB2, AZU1, SELE, CHI3L1, IL1R1, CTSD, GP6, CTSZ, MMP9, IL18BP, IGFBP7, LGALS4, TNFRSF1A, TNFRSF14, MPO, TFPI, TNFSF13B, SCGB3A2, GDF15, FAS, PLAU, TNFRSF1B, SFTPD, MEPE, CASP3, IL17RA, LDLR, SELP, TFF3, PGLYRP1, TNFRSF11B, CXCL16, NOTCH3, PLAUR, TFRC, LGALS3, SERPINE1, IL1R2, EPHB4, CCL24, IGFBP1, IL2RA, CDH5, EPCAM, ICAM2, PDGFA, PON3, LTBR, EGFR, DLK1, ANPEP, SPP1, VWF, PLAT, CCL2, CD163, BLMH, CPA1, PCSK9, ACP5, PI3, CSTB, RETN, CD93, HSPG2, TIMP4

Column: pone.0268815.s002.xlsx-TableS3-protein; pone.0268815.s002.xlsx-TableS4-protein; pone.0268815.s002.xlsx-TableS5-protein; pone.0268815.s002.xlsx-TableS6-protein; pone.0268815.s002.xlsx-TableS7-protein; and 2 more
Caption: all biomarkers including their distribution and genetic regions is given in S1 Table in **S2 File**  (XLSX)  Click here for additional data file
Genes (40): HSPG2, AXL, CHI3L1, TNFSF13B, FAS, CCL16, CTSD, PI3, ALCAM, CHIT1, CSTB, CXCL16, CNTN1, PON3, TNFRSF14, CPA1, LTBR, RETN, SELP, TNFRSF10C, PGLYRP1, EGFR, RARRES2, TIMP4, CCL15, CDH5, EPHB4, SPP1, SCGB3A2, TFF3, PCSK9, CD163, SPON1, FABP4, MPO, CCL24, TFPI, TNFRSF11B, GP6, GRN

Column: pone.0268815.s002.xlsx-TableS3-gene; pone.0268815.s002.xlsx-TableS6-gene
Caption: all biomarkers including their distribution and genetic regions is given in S1 Table in **S2 File**  (XLSX)  Click here for additional data file
Genes (64): TFRC, SIRPA, LGALS4, ACP5, IL17RA, CCL16, MMP3, TFPI, MPO, PON3, NPPB, CASP3, SPON1, FAS, IL33R, CHIT1, CCL15, GDF15, TNFRSF11B, TNFSF13B, HSPG2, AXL, PI3, CXCL16, CCL24, TNFRSF14, IGFBP7, TNFRSF10C, GRN, FABP4, SELP, CDH5, TFF3, SPP1, SCGB3A2, IL6R, PLAU, MMP9, CD163, BLMH, CNTN1, CTSD, TIMP4, RETN, IL1R2, EPHB4, ALCAM, IL2RA, CSTB, IL1R1, DLK1, LTBR, CPA1, CHI3L1, RARRES2, LGALS3, SFTPD, PLAUR, EGFR, TREML2, ANPEP, GP6, PCSK9, PGLYRP1

Column: pone.0268815.s002.xlsx-TableS4-gene; pone.0268815.s002.xlsx-TableS5-gene; pone.0268815.s002.xlsx-TableS7-gene; pone.0268815.s002.xlsx-TableS8-gene; pone.0268815.s002.xlsx-TableS9-gene
Caption: all biomarkers including their distribution and genetic regions is given in S1 Table in **S2 File**  (XLSX)  Click here for additional data file
Genes (66): NPPB, CTSD, TNFRSF10C, SCGB3A2, SPP1, RARRES2, CPA1, ANPEP, EPHB4, GDF15, IL17RA, FABP4, EGFR, FAS, MMP9, CCL15, PLAUR, SIRPA, TNFRSF11B, CSTB, TFPI, TREML2, SELP, CNTN1, RETN, CCL24, IL1R1, TNFSF13B, GRN, SPON1, HSPG2, AXL, CXCL16, DLK1, IGFBP7, CHI3L1, IL33R, SERPINE1, LGALS4, BLMH, GP6, CD163, IL1R2, PON3, IL6R, IL2RA, MMP3, LGALS3, CDH5, NOTCH3, PLAU, LTBR, ALCAM, PI3, CASP3, TNFRSF14, CCL16, ACP5, PGLYRP1, CHIT1, MPO, TFF3, SFTPD, TFRC, PCSK9, TIMP4

Column: pone.0268815.s002.xlsx-TableS10-protein
Caption: all biomarkers including their distribution and genetic regions is given in S1 Table in **S2 File**  (XLSX)  Click here for additional data file
Genes (37): CD163, CTSD, CCL24, TIMP4, GP6, RARRES2, CHI3L1, EPHB4, GRN, PCSK9, SPP1, CCL15, TNFRSF10C, SELP, AXL, ALCAM, PI3, TNFRSF14, FAS, CXCL16, LTBR, HSPG2, TNFRSF11B, TNFSF13B, CCL16, SCGB3A2, PGLYRP1, PON3, FABP4, TFPI, SPON1, CHIT1, CNTN1, CDH5, TFF3, EGFR, CSTB

Column: pone.0268815.s002.xlsx-TableS10-gene
Caption: all biomarkers including their distribution and genetic regions is given in S1 Table in **S2 File**  (XLSX)  Click here for additional data file
Genes (58): CCL16, IGFBP7, IL6R, HSPG2, CSTB, CCL24, CASP3, SPP1, CHI3L1, BLMH, CHIT1, LTBR, SPON1, CTSD, CDH5, RARRES2, IL33R, IL17RA, TNFRSF14, MMP9, TREML2, IL2RA, TIMP4, TFPI, LGALS4, SFTPD, TNFSF13B, PON3, IL1R2, DLK1, SCGB3A2, SELP, EGFR, CNTN1, CD163, FAS, AXL, ANPEP, TFF3, EPHB4, GRN, SIRPA, TFRC, CCL15, LGALS3, PI3, TNFRSF10C, FABP4, IL1R1, PCSK9, GP6, SERPINE1, PLAU, ACP5, PGLYRP1, CXCL16, TNFRSF11B, ALCAM

Column: pone.0268815.s002.xlsx-TableS11-protein
Caption: all biomarkers including their distribution and genetic regions is given in S1 Table in **S2 File**  (XLSX)  Click here for additional data file
Genes (29): CCL16, AXL, SELP, CHIT1, TFF3, FAS, CNTN1, CCL24, SPON1, CTSD, PCSK9, SPP1, EPHB4, RARRES2, CSTB, GP6, CPA1, TNFSF13B, PI3, CCL15, TFPI, GRN, LTBR, PGLYRP1, CHI3L1, TNFRSF11B, RETN, PON3, TIMP4

Column: pone.0268815.s002.xlsx-TableS11-gene
Caption: all biomarkers including their distribution and genetic regions is given in S1 Table in **S2 File**  (XLSX)  Click here for additional data file
Genes (48): IL2RA, FAS, GRN, SFTPD, IGFBP7, RETN, CCL16, CPA1, IL1R1, SPON1, CHI3L1, LGALS3, PLAUR, NPPB, PI3, IL1R2, ANPEP, TIMP4, CSTB, MMP3, TFPI, TNFSF13B, IL33R, DLK1, BLMH, PON3, PGLYRP1, TFF3, CNTN1, CTSD, TFRC, ACP5, PCSK9, LTBR, TREML2, GP6, CCL24, CCL15, SPP1, EPHB4, AXL, TNFRSF11B, CHIT1, SELP, SIRPA, RARRES2, IL17RA, IL6R
